Gene lists read by software from the paper's tables and supplementary files (Rummagene). Names were converted to human gene symbols, whatever the organism studied; row order is not kept.

Genes (60): TCL1A, CCND1, PRPF31, CDT1, MAD1L1, CDK6, CREB3L2, UBE2K, VIM, BNIP3, LSM2, PSMD5, S100A1, SS18L1, UCHL5, TCF7L2, CDK4, SUPT4H1, TUBA1C, SMAD4, NR5A1, PDE4DIP, FOXM1, PCM1, AFF4, TRIM27, CDC25A, TSG101, S100P, PATZ1, SH3GLB1, NCOA4, RBL2, SUPT5H, PIK3CB, MEF2A, TFG, NEK6, TFPT, FANCG, DES, CHEK2, POLR2A, EXOSC1, BCL6, MRFAP1, SMAD3, CDKN1A, CTBP1, TACC3, CDC20, MORF4L1, IKZF5, CSNK1D, PPARG, ZBTB16, BCL2L2, PLK4, PICALM, TFEB
Column: MSB-12-863-s004.xlsx-Table_EV2_CCC_validation-Unnamed_2
Caption: space with the union of the HI‐II‐14 and Lit‐BM‐13 datasets, Rolland et al, 2014; **Table EV2**  Table EV2  Click here for additional data file

Genes (50): NEFL, CCND1, SH3GLB2, BAP1, CCNDBP1, EXOSC5, S100A1, LNX1, MAD1L1, CCND3, PLK4, MAML2, PAX8, VIM, CCNJL, PSMC2, FHL3, BIRC5, CDKN2D, S100B, MRFAP1L1, LSM3, PCNA, RBBP8, KDSR, MORF4L1, SUPT5H, SRC, CEP55, ZNF384, TACC3, SMAD4, CDK4, TFG, IKZF1, REL, ADRM1, BNIP3L, IGL, TRIM27, UBE2I, PIK3R1, BIK, RBPMS, ABI1, TEX11, PIAS1, TP63, TUBA1A, PYCR1
Column: MSB-12-863-s004.xlsx-Table_EV2_CCC_validation-Unnamed_3
Caption: space with the union of the HI‐II‐14 and Lit‐BM‐13 datasets, Rolland et al, 2014; **Table EV2**  Table EV2  Click here for additional data file

Genes (66): PRPF31, TUBGCP3, UCHL5, BNIP3, TRIM27, POC5, TUBB, TFG, TCTN1, BNIP3L, BBS5, USP37, DCTN3, PSMC2, SUPT4H1, TTLL3, SH3GLB2, MORF4L1, CCND1, FHL3, TUBB4B, HDAC6, ARL2BP, MRFAP1L1, TMEM216, ARL13B, HAUS1, ODF2, CDKN2D, DCTN1, SAXO6, S100A1, CLASP1, NUF2, PSMD2, MRFAP1, WRAP73, NEK2, TSG101, HFM1, ANKRD26, S100B, CTBP1, UBE2K, CDK4, RBBP8, S100P, AKAP9, PLK1, CEP55, TUBE1, MIS12, STX4, PSMD5, BCL2L2, SMAD4, KATNA1, TPX2, IKZF1, PCNA, CEP89, CDK6, CDKN1A, SMAD3, CEP72, POC1B
Column: MSB-12-863-s004.xlsx-Table_EV2_CENT_GPCA_control-Unnamed_2
Caption: space with the union of the HI‐II‐14 and Lit‐BM‐13 datasets, Rolland et al, 2014; **Table EV2**  Table EV2  Click here for additional data file

Genes (69): IFT20, ADRM1, CCND2, HDAC6, BBS1, BNIP3, NEDD9, SARNP, CDK1, MORF4L1, TRIM27, CDK6, USP37, NEDD1, CCND1, PIAS1, RYBP, CDK4, RBBP4, AKAP9, REL, TPX2, CEP55, S100B, TTLL6, IKZF5, BCL2L2, BNIP3L, PSMD5, HAUS7, DYNC1LI1, ARL6, HAUS4, NUF2, POC5, CDKN1A, SUPT5H, LSM2, PSMC1, MRFAP1, CDKN2D, LRRC45, PCNA, PLK1, TUBGCP5, NIN, MRFAP1L1, SPC25, WRAP73, BIK, CCND3, MAPRE3, SUMO1, HOOK2, CSNK1E, SH3GLB1, TUBGCP4, SMAD4, S100A1, PSMC2, IKZF1, TUBA1B, GMNN, TTLL3, TSG101, S100P, RBPMS, HAUS1, BRMS1
Column: MSB-12-863-s004.xlsx-Table_EV2_CENT_GPCA_control-Unnamed_4
Caption: space with the union of the HI‐II‐14 and Lit‐BM‐13 datasets, Rolland et al, 2014; **Table EV2**  Table EV2  Click here for additional data file

Genes (53): CDKN1B, CCNL1, PSMD5, TFG, BNIP3, TUBA1C, TPM3, MRFAP1, AKT2, SMAD3, SUPT4H1, UCHL5, TSG101, LCP1, SMAD4, SH3GLB2, ACKR3, UBE2K, IL21R, MRFAP1L1, CCNI, BNIP3L, PRPF31, CCND1, PSMD2, PCNA, BCL2L2, CEP55, TUBA1B, S100P, S100A1, CDK6, LASP1, CDKN1A, CDKN2D, S100B, MORF4L1, KRT8, CTBP1, BRCA1, SDC4, PSMC2, RPL11, PDGFB, RARA, BAP1, CDK4, ARHGAP26, IKZF1, OMD, MNAT1, RBBP4, TRIM27
Column: MSB-12-863-s004.xlsx-Table_EV2_CCC_GPCA_control-Unnamed_2
Caption: space with the union of the HI‐II‐14 and Lit‐BM‐13 datasets, Rolland et al, 2014; **Table EV2**  Table EV2  Click here for additional data file

Genes (51): TPM3, EXT1, PSMC2, FGFR1, SMAD3, BNIP3L, TRIM27, S100A1, BNIP3, CDKN2D, SYK, S100B, NFIB, PIM1, REL, SUPT5H, TSG101, PMS1, CEP55, ETV1, LNX1, PIAS1, PCNA, PRCC, PSMC1, CCND3, MORF4L1, TEX11, RBPMS, SEPTIN6, CCNG1, AKT2, MAFB, MSI2, PSMD5, TACC3, DIAPH2, CDK4, SMAD4, CDKN1A, IKZF5, CCND1, ADRM1, IKZF1, BIK, BIRC5, CCNL2, FBXO11, S100P, MRFAP1L1, SH3GLB1
Column: MSB-12-863-s004.xlsx-Table_EV2_CCC_GPCA_control-Unnamed_4
Caption: space with the union of the HI‐II‐14 and Lit‐BM‐13 datasets, Rolland et al, 2014; **Table EV2**  Table EV2  Click here for additional data file

Genes (167): LRRC45, TCTN1, QKI, IFT54, MKKS, CDK4, CDK1, HOOK2, MAPRE3, AKNA, CDT1, SUPT4H1, S100P, DCTN1, SSNA1, TACC3, PLK2, NEDD1, GLI3, CSNK1D, CCP110, TUBB, PAFAH1B1, STIL, PPP2R1A, CEP68, CKAP5, POC5, TUBGCP6, CNTROB, CEP63, SFI1, SH3GLB1, CPAP, PLK1, MOB1A, GOLGA3, ANKRD26, PLK4, CSNK1E, BCL2L2, CEP43, CEP41, NIN, TSG101, SARNP, PIBF1, STMN2, STX4, DCTN2, CDKN1A, PRKAR2A, CEP290, RYBP, BNIP3, CLASP1, DYNLL1, USP37, HAUS8, CEP76, HAUS4, CETN3, PRKAR2B, YWHAE, EXOSC1, DYNC1LI1, HFM1, CEP120, HAUS3, SCLT1, HSP90AA1, PPP2R3C, MAPRE1, TPX2, BBS2, DYNC1H1, CEP70, CEP78, DAB2IP, RBBP4, CEP135, TUBE1, NEK8, TUBG1, SPC25, BBS5, HAUS1, POC1B, HAUS2, BRMS1, SPICE1, MYO1G, TUBGCP4, KATNB1, LZTFL1, ARL2, PCM1, SDCCAG8, BTG1, PRKACA, TUBGCP2, DYNC1I2, CEP57, CDK6, UNC119, CEP72, TUBA1A, YWHAG, TUBB4B, ACTR1A, MRFAP1, PSMC1, EDC4, CEP170, PCNA, SPAST, VAMP3, RP2, NDE1, TUBA1B, CDK5, CEP89, TTLL6, ODF2, TTLL3, NEK2, UCHL5, HAUS7, BBS4, CEP152, IFT20, HDAC6, KIF2A, KATNA1, CTBP1, SPC24, UBE2I, S100A1, MORF4L1, NME7, RBFOX2, DCTN3, CNTRL, POC1A, SAXO6, AGBL5, TUBGCP3, TUBGCP5, MIS12, HAUS6, NPHP4, TBC1D31, B9D1, CETN2, GMNN, TMEM216, LSM2, BBS1, IKZF5, ARL13B, NUF2, AKAP9, ARL6, KLF3, WRAP73, OFD1, NEDD9
Column: MSB-12-863-s003.xlsx-Table_EV1_CENT_baits-Unnamed_2
Caption: et al, 2007; Temple et al, 2009, encompassing 143 bait and 162 prey ORFs (**Table EV1**)  Table EV1  Click here for additional data file

Genes (166): KIF2A, BBS5, PCM1, CCP110, DYNC1I2, CKAP5, BBS1, LZTFL1, AKAP9, TUBG1, CLASP1, USP37, VAMP2, EDC4, NEDD1, ODF2, TTLL6, DCTN2, TBC1D31, S100A1, CDK5, PLK4, WRAP73, MKKS, BBS2, KATNB1, CEP43, STIL, CNOT7, PCNA, CDK1, AGBL5, TUBA1B, MOB1A, ANKRD26, GLI3, NEK8, ARL13B, PLK2, GMNN, HAUS4, ADRM1, CEP68, HSP90AA1, B9D1, CEP170, SPAST, SDCCAG8, TMEM216, CEP55, TUBB4B, YWHAG, CDT1, CEP63, CEP70, TUBA1A, TTLL3, HAUS3, CEP89, TPX2, SPC25, CNTRL, SSNA1, HAUS2, CPAP, CETN2, DCTN1, TUBE1, CCND3, CEP76, MORF4L1, MAPRE1, POC1A, EXOSC5, NEDD9, HAUS7, TEX11, SFI1, TUBGCP3, LSM3, CEP41, CEP135, HAUS8, QKI, PIAS1, MRFAP1L1, TACC3, PRKAR2A, TUBGCP4, LRRC45, TUBGCP6, GOLGA3, DCTN3, UNC119, ARL6, TUBGCP5, DYNLL1, AP2B1, TCTN1, MYO1G, CSNK1D, PRKACA, POC1B, NPHP4, SCLT1, IFT20, CNTROB, RBBP8, BIK, YWHAE, CEP290, RP2, DAB2IP, HAUS1, CEP78, DDX39A, PRKAR2B, HDAC6, SPC24, RBPMS, ACTR1A, PAFAH1B1, CSNK1E, DYNC1LI1, PLK1, CEP152, HAUS6, PIBF1, PSMD2, NME7, RING1, MIS12, NUF2, CEP120, TUBGCP2, FHL3, IFT54, MTA1, SAXO6, CDKN2D, PPP2R3C, POC5, NDE1, SUPT5H, NMI, NIN, S100B, PPP2R1A, IKZF1, SPICE1, HFM1, CEP57, AKNA, TUBB, SH3GLB2, MAPRE3, BNIP3L, CEP72, BBS4, OFD1, DYNC1H1, CETN3, KATNA1, NEK2, STX4, HOOK2
Column: MSB-12-863-s003.xlsx-Table_EV1_CENT_preys-Unnamed_2
Caption: et al, 2007; Temple et al, 2009, encompassing 143 bait and 162 prey ORFs (**Table EV1**)  Table EV1  Click here for additional data file

Genes (453): TRA, CDK12, DCTN1, LASP1, MAP2K4, VIM, ABL1, CNTRL, WDCP, CCNDBP1, SUPT5H, STRADA, STX4, CDK1, HRAS, SFPQ, CCDC6, TUBA1C, CCNT2, NME1, CCNE1, IRF4, THRAP3, NDC80, PTCH1, ZNF384, CCNYL1, EWSR1, NEK6, PPARG, EML4, MALT1, YWHAE, TMPO, TOPORS, KLF6, ASXL1, DLGAP5, NEFL, MSN, CDK9, FOXO3, NEK11, TRIP11, RYBP, STMN2, ARHGAP26, PCM1, CHN1, TPP1, CCNH, CCNF, FIP1L1, CRTC3, PBK, CDC25A, CCNG1, ERCC2, WT1, DES, OMD, NEK2, CCNJ, CCNL1, HOOK3, CILK1, BCL3, CPAP, MNAT1, MORF4L1, VHL, TSHR, NSD1, CTBP1, LDLRAP1, ABL2, EZH2, ATM, HOXA9, MAP2K1, EXT1, TPM4, SBDS, RMI2, LCP1, PER1, SQSTM1, ERCC3, DIAPH2, MSH2, FOXO1, TSC2, BAP1, TCF3, HEY1, ORC1, CBLC, ETV5, KLF3, NCOA1, UNG, IGK, STXBP2, FCRL4, PBRM1, SKA1, FLT3, FH, JAK3, NF2, CDKN1B, MLF1, SAMHD1, ETV1, SYK, ITK, SDHAF2, LHFPL6, SDC4, CSNK1D, MITF, LDHA, KRT8, MSI2, RECQL4, SUFU, KTN1, GPC3, GAS7, FLI1, GATA1, BRCA1, SNCA, APP, ORC6, MRTFA, PDCD1LG2, BRMS1, SUZ12, KDSR, ACSL3, SMAD4, MYB, ACKR3, MET, ING1, MECOM, FOXM1, H3C1, IKZF1, IKZF5, STIL, IL21R, TSG101, POLR2A, PRF1, PHF8, PDE4DIP, FANCE, SRC, MUTYH, SUMO1, CCNY, NOS3, CREB3L2, IRS1, VAMP3, GRB2, USP6, ZNF521, NCOA2, STMN1, AKT2, CCND3, NINL, NAGK, WAS, CDKN2A, DNM1L, CCNG2, CDK4, LBR, CEP43, SMAD3, TTK, TP63, CASP8, PSMC1, DEK, PCSK7, QKI, HASPIN, FHIT, SH3GL1, SETD2, DDX10, SET, CDKN1A, PRKN, ELF4, SH3GLB1, LIG1, GIT1, PRPF31, MEF2C, PML, HMGA1, TBL1XR1, RBL2, CCNI, BRD3, CDX2, NUMA1, RBM15, RCC1, CCNC, S100P, NR5A1, NUTM1, GATA3, RPL11, PDGFB, CREB1, TCF7L2, NUP214, BCL11A, TCOF1, TFG, TBCE, DDB2, REL, PPP2R5C, KAT6B, NIN, SARNP, CCNJL, ARL2, BCL2L2, AFF4, BIRC5, PAX8, GMPS, SKA3, MYD88, CDC20, CRMP1, CBLB, DAXX, PPP1CA, HNRNPA2B1, IL2, PAX7, TSC1, RPS6KB1, LMO2, STRADB, RARA, JAK1, PLK1, AKAP9, DDX6, RPL22, PPP2R2A, EIF4G1, TCL1A, TTL, KIF5B, DDX5, MPLKIP, MLH1, GOPC, CCND1, GATA2, TACC3, VIPAS39, CDC25B, EPB41, BTG1, NDEL1, STK11, CHEK2, FOXL2, ELN, PIK3CB, CDT1, CNBP, DIAPH1, CLP1, LMNA, UBE2I, ALDH2, RBBP4, PYCR1, CANT1, PTHLH, TUBA4A, BCL10, CD274, NRAS, CDK2, JUN, TRIM27, ERC1, PHF6, LPP, PRCC, LMNB1, UBE2A, MEN1, FOXP1, ZBTB16, E2F1, MDM4, TUBA1A, MEF2A, HDAC4, JAK2, SUPT4H1, EPS15, LRIG3, ESR1, BCL7A, IGL, DNMT3A, CCNL2, RB1, BCL9, PALLD, WIF1, RBFOX2, RASSF1, RPN1, SMAD1, FLNA, KRAS, MRFAP1, MAF, PSMD5, HDAC5, CCNA2, VRK1, FANCD2, MAFB, UCHL5, YWHAG, LYL1, LSM2, SRGAP3, KDR, PTPN1, MAD1L1, EBF1, ELAVL1, HOXC11, KLK2, VTI1A, DDIT3, CCNI2, BCL6, ADD1, LMO1, CARS1, MAPT, PHOX2B, TFPT, PBX1, ATF1, PAX3, BARD1, RUNX1, EXT2, ERG, GFAP, SOX2, ATIC, PIM1, BRD4, PRKAR1A, EZR, TPM3, IMPDH2, BNIP3, NR3C1, PSEN1, CREB3L1, NDRG1, RAD51B, FADD, EXOSC1, CCNE2, ABI1, LIN37, CCNK, SS18L1, TAL2, RBBP8, S100A1, NCOR1, RET, CCNA1, CDK16, MCM2, AARS2, ETV6, NCOA4, NFE2L2, U2AF1, HOXA13, RAF1, BRIP1, FANCG, HLF, CSNK1A1, OLIG2, ZNF331, BUB1B, BIRC3, MSH6, ARNT, BCOR, SPECC1, CCND2, CHCHD7, TET2, SRSF2, AURKB, STX16, CDK7, NPM1, TP53, NSD3, PATZ1, EGFR, NEK9, PMS1, CDK6, UBE2K, CSNK1E, TFEB, NFIB, TBL1X, PLK4, MLLT11, FGFR2, NDE1, CDC25C, CHIC2, LCK, TP73, BRAF, TUBA1B, AKT1, PICALM
Column: MSB-12-863-s003.xlsx-Table_EV1_CCC_baits-Unnamed_2
Caption: et al, 2007; Temple et al, 2009, encompassing 143 bait and 162 prey ORFs (**Table EV1**)  Table EV1  Click here for additional data file

Genes (426): JAK1, CDK1, MAML2, RB1, LDHA, TTK, NEK11, ORC1, CBLC, UNG, EPS15, S100B, NEK9, TRIM27, PER1, SUZ12, CRTC3, MRTFA, SRSF2, CREB1, FHL3, PPP1CA, ECT2L, RING1, ETV6, TEX11, GAS7, MLH1, LMNB1, NOTCH2, PSMD2, BCL9, SUMO1, CCNJ, BRD3, RAF1, PIAS1, ERCC3, FLI1, CARS1, SAMHD1, BARD1, RET, SUPT5H, PML, LPP, TPM3, BUB1B, BIK, DES, WIF1, BRIP1, PCM1, FANCD2, CDK6, NEK2, CDK4, PHOX2B, NEFL, NR5A1, MITF, CLP1, CCNA2, AFF4, VRK1, SFPQ, GATA1, ELN, DLGAP5, TUBA1B, TUBA1A, NSD3, PPP2R5C, ITK, CDK16, RCC1, NPM1, CILK1, CCNK, NCOA2, KRT8, ALDH2, PDE4DIP, FANCG, EXT1, MEF2A, SETD2, GPC3, CANT1, NCOA4, RECQL4, PAX8, EZR, PCNA, MAFB, RASSF1, LMNA, ACKR3, RUNX1, MCM2, NOS3, BRCA1, CCND3, UBE2A, LIG1, VAMP2, NME1, SS18L1, PAX7, HOXC11, CDX2, NINL, KTN1, ZNF521, JAK2, CCNG1, CNTRL, ETV1, TSC1, STMN1, CDK12, CPAP, GOPC, MTA1, CSNK1D, MAP2K1, PTHLH, PALLD, PATZ1, STX16, FBXO11, JAK3, FGFR2, CCNT2, AURKB, CASP8, RPN1, CCNYL1, RALGDS, AARS2, NSD1, NUP214, CCNH, ARNT, LCP1, SUFU, CCNG2, BCOR, BCL11A, GMPS, CDK2, STX4, TFPT, SMAD4, LMO2, AKT2, ARL2BP, LRIG3, ZBTB16, DDX10, SYK, DCTN1, ABI1, PIM1, PRKAR1A, ORC6, ABL2, DNM2, TSC2, RBBP8, LASP1, STRADB, PBRM1, TSHR, ESR1, LBR, MPLKIP, TRIP11, OMD, EPB41, MAD1L1, PICALM, CDKN2D, NMI, TFEB, GRB2, PPARG, CNBP, CDC20, FOXO3, EWSR1, STXBP2, AP2B1, SMAD3, ATIC, DDB2, TUBA1C, AKAP9, MDM4, MEN1, MEF2C, GFAP, SP100, MSN, EXT2, NCOR1, PBX1, KAT6B, DIAPH2, PDCD1LG2, DEK, ABL1, CCNL1, ARHGAP26, NCOA1, LNX1, DNMT3A, NUTM1, TPP1, BIRC5, ERCC2, FCRL4, MYB, CD274, ING1, NDC80, H3C1, BAP1, MALT1, DIAPH1, CHN1, FOXL2, FOXO1, CCNL2, CCND1, TP63, ADRM1, TBCE, BCL3, TCF7L2, CEP43, POLR2A, ELF4, CCNDBP1, PSMC2, GATA2, YWHAG, IRS1, CCNA1, TET2, PLK4, IRF4, IMPDH2, CEP55, MNAT1, CCNF, TOPORS, CCND2, IGL, LHFPL6, HDAC4, CDK9, PSEN1, MRFAP1L1, CBLB, STIL, NFIB, RPS6KB1, DDX5, ERC1, SRC, S100A1, PMS1, GIT1, LSM3, CRMP1, TTL, CDK7, ATM, SOX2, STK11, CDKN2A, PRCC, CHEK2, HIP1, PMS2, PRKN, NDRG1, UBE2I, SNCA, IL21R, SKA3, CDC25C, PLK1, DDX6, FLNA, DDX39A, PPP2R2A, QKI, TMPO, MSI2, CCNY, LYL1, SMAD1, NBN, RARA, TCOF1, CSNK1A1, MAF, BIRC3, RAD51B, FIP1L1, KIF5B, CCNI, CCNC, PIK3R1, KDSR, GATA3, TACC3, WAS, FGFR1, DNM1L, CCDC6, ETV5, TBL1X, CCNE1, SQSTM1, CCNI2, HOXA13, NF2, APP, NDEL1, MAPT, CCNJL, PRF1, SPECC1, TCF3, WDCP, EML4, DAXX, MUTYH, PBK, IL2, RPL11, PAX3, EBF1, NIN, PRPF31, TFG, MSH2, CDT1, VIM, HOOK3, ZNF384, PTPN1, CDC25A, ACSL3, STRADA, HEY1, IKZF1, CREB3L1, THRAP3, TUBA4A, NDE1, REL, U2AF1, VIPAS39, VHL, PHF8, E2F1, ERG, ATF1, EZH2, CNOT7, TBL1XR1, KDR, ADD1, AKT1, MAP2K4, ZNF331, BRAF, RBPMS, CDKN1B, SH3GLB2, RBM15, MET, NUMA1, SKA1, SH3GL1, FADD, NR3C1, YWHAE, FH, JUN, CSNK1E, HDAC5, BCL6, FANCE, OLIG2, LCK, MORF4L1, EIF4G1, SRGAP3, CCNE2, BNIP3L, PHF6, NEK6, TP73, FOXM1, TP53, NFE2L2, ELL, BRD4, PCSK7, PYCR1, EXOSC5, CDC25B, HASPIN, MSH6, BLM, ASXL1, BCL7A, FLT3, ELAVL1, EGFR, RBL2
Column: MSB-12-863-s003.xlsx-Table_EV1_CCC_preys-Unnamed_2
Caption: et al, 2007; Temple et al, 2009, encompassing 143 bait and 162 prey ORFs (**Table EV1**)  Table EV1  Click here for additional data file

Genes (738): FLT3, CEP55, MCMBP, KHDC4, ARHGAP1, CAP2, LCP1, PER1, MTUS2, FABP7, NF2, OSM, POGZ, BTC, ZNF350, CSGALNACT2, PSMD5, NUDT2, C1D, MX2, SMAD4, JAK2, ZNF440, MITF, VILL, PLXNA4, FOSL2, RPL9, STK25, ATOH7, GAS7, MED1, TNFSF10, HIP1, NFE2L2, CCDC14, S100A7, PRKAR2A, ZCCHC9, HBA2, FH, AKAP9, LMNA, MLLT11, NT5E, MCCC1, ALDH2, NCBP2, ARHGEF15, RARA, NEFL, USP6, SH3GLB1, HLF, THRAP3, KPNA3, CCDC198, SBDS, CRTC3, GATA2, ETF1, SIK1, TIRAP, FGFR1, HNRNPM, CLEC2D, MOBP, EXOSC5, SIAH1, NPC2, BMP5, SYCE1, TCHP, UVSSA, VAV1, CNN1, MRPL12, UBE2K, BCAS2, TEAD2, KRTAP13-1, PSMD2, CDK4, RXRB, CEP70, PEX11B, PARVG, PMCH, RIC3, CXCL13, SET, GOLGA2, EXOSC1, IGFBP4, HOXA9, ATF3, PATZ1, PPIL3, SEPTIN6, VEGFD, PRKAB2, SLC12A8, RPS27L, PCNA, SRGAP3, BCL10, MECOM, SUMO1, PSMF1, NAGK, AHCYL1, LMBR1L, POLR1C, JAK3, POLM, BYSL, TEAD4, PICALM, AFF4, WDR41, RFC5, ESRRG, CDC23, FOXO3, PEX19, RAB3B, DAXX, FANCC, FEN1, BORCS8, PMS1, PSMD12, TFPT, HBB, PRCC, LENG1, CCDC120, KPNA6, RASD1, NTAQ1, PSMC2, FANCA, NDC80, MRFAP1, DCTN6, MEN1, SYT16, BNIP3L, KLF6, HLA-DQB1, DDX39A, TPM3, S100P, NQO2, NRG1, TRAF1, CA8, RGR, RCAN1, CNOT7, UBE2I, MYBL2, TSHR, BDNF, CASP2, LUM, EXOC8, NMI, PIK3CB, GRAP2, BCOR, NFE2L1, TIMCC, SFN, TTL, CRX, NTF4, PARD6B, CHN1, HMGA1, LDLRAP1, GPD2, SSX2IP, BOC, GARIN6, TFCP2, CLEC7A, MAD1L1, HGS, BEND7, SCLT1, PTPRS, CRK, POP7, RBPJ, PDGFRB, TFG, ARL6IP6, FAM50B, SGK3, PDHB, ORC2, NOTCH2, VAMP3, FOXP1, POLE4, CCNA1, NIN, ACVR1, BRD3, OLA1, ATP5PO, CCNE1, TCL1A, FHL3, FKBP3, ZNF250, PAX8, CARD9, MBIP, HOMER3, CDK6, BRIP1, SALL2, CLP1, PPP3CA, CXCL1, B2M, BCL7A, ECT2L, RYBP, PRPF31, ZKSCAN4, YJU2, SENP2, PEF1, RAC1, ATM, CANX, ERG, STX4, DCP1A, FHIT, PDPK1, CASP7, FANCG, RHOA, DDIT3, FABP5, XIAP, CALCOCO2, CCDC33, CATSPER1, RBPMS, SMCO1, CDX2, KASH5, PHF21B, NKX2-5, MNAT1, STMN2, BIK, LCP2, CXCL11, BTRC, APOD, LHFPL6, CD274, BTG1, UCHL5, CRIPT, CD151, GATAD2B, RBFOX2, KLHL12, SH3GLB2, IMPA1, BRCA1, CDKN2A, ZNF410, MCM5, RB1, HNRNPK, PPP1R13B, ITK, ZNF688, CCND3, PDGFB, PFDN2, RET, PAK4, MUC7, GMPPA, DR1, LZTS2, INPP1, LASP1, PDE9A, IKZF3, RBMX, C1orf50, ELF4, RAP1A, IP6K2, OMD, TUBA3E, NECAB2, RBMY1F, PML, ZBTB16, DBN1, HBZ, PPP6C, ETV6, MRPL43, CCT3, TLE5, IL21R, LAT, RELA, MCM7, UBE2G2, FAM124A, KLHL6, ZBTB25, OTX1, MCM3, STAMBPL1, SYK, KLF3, CTBP2, BCL6, LMNB1, TEX11, EMD, IKZF1, BUB1B, RING1, ARHGAP26, HEY1, GABPB2, SDCBP, RPN1, RBM3, FATE1, MAGED1, C1orf94, LGALS3BP, GCDH, RAB3IP, GOPC, NCK1, MDM4, TSTD2, CEP43, MCM2, HCLS1, CEBPG, PEX3, CCND2, CTCF, SCYL1, DUT, STK11, SRC, L3MBTL3, MAOB, ETV5, TP53, PBK, NDRG1, PCM1, CD160, SLC39A14, RNPC3, HDAC1, RPL22, SMAD1, ZC3HC1, BAK1, IFRD2, ARL2, JAKMIP2, ARL2BP, PSEN2, HIF1A, CEP76, ZNF213, HRAS, LIN37, TFIP11, ZC3H18, RPA3, ZNF581, CASP3, HPCAL4, ARMC1, ERBB3, ROPN1, IGF2, RCC1, ITPK1, CA1, DVL2, ATAD2, CYCS, CWF19L1, LSM2, FBXO11, GPC3, EZR, ERC1, GATA1, RIPK2, CCHCR1, RBBP8, DDB2, SNRPB2, PEX16, PRKAA1, MAX, NPDC1, DLX4, PDCD1LG2, LMO2, LYPLAL1, PTBP1, DDX6, ETV1, S100B, BRMS1, KHDRBS2, FGF18, NONO, CDKN1B, FOS, MRPS6, MRFAP1L1, OPTN, RAN, PPP1R1A, MYD88, FGFR2, SRPK2, NCOA4, CEP57L1, CCNDBP1, IKZF5, TFAP2A, H1-2, RBM15, RACK1, MAPK7, PDE4DIP, PROS1, WWP2, PAX7, TAL2, NRF1, LAMP2, PSMD4, CREB3, INCA1, SHMT2, LMO1, TM4SF4, PPP3R1, CREB1, P2RY6, SEMA4G, KLK2, SMAD3, SF3A1, STAC3, MAP2K5, BNIP3, PDGFRA, GSTA4, ELF1, BCL2L1, GPRASP2, CNBP, HNRNPA2B1, WDR5, ARL16, MEOX2, RAD23A, SUPT5H, ATP6V1D, HLA-A, COPB1, QKI, S100A6, CCNG2, PPP1R16B, ASS1, LSM3, KDSR, AKT1, EZH2, MCM10, MARCO, WIF1, EMILIN1, RAF1, SLC6A1, CDKN1A, NUMBL, CANT1, SKP1, MRPL53, DNM2, POU2F2, RAD51B, MLST8, CA2, LAMTOR3, GALK1, NDP, PTCH1, BAD, FAM90A1, JUNB, SARNP, PIM1, FCRL4, GPANK1, DEUP1, HNRNPH2, BIN3, HOOK3, MAFB, POLR3GL, PSTPIP2, IRF4, EXT1, TAF6L, HNRNPLL, REL, RUNX1, SLC22A15, BCL2L13, PDE4D, MRPS25, U2AF1, FAM161A, BCL2L2, NFIB, REM2, ZGPAT, CD2, FRS2, SAP30BP, TRAF4, MIIP, L3MBTL2, BNIP2, TFEB, FBXL18, NECTIN2, CCND1, CDK2, ZNF331, LMO3, NDFIP1, MORN3, PIK3R1, ACKR3, GCG, NAALADL2, VHL, GP1BA, GABRA2, NATD1, MLH1, MORF4L1, AP2B1, ARNT, CXCR2, IHO1, RINT1, ARSA, BANP, PSMC1, TSC2, CKS1B, NAT2, CBLC, MTA1, PSMB2, GTF2F1, HLA-B, MAML2, SIPA1L2, TBC1D7, PIN4, DNAJA1, ADRM1, EBF1, GRIK2, TPM4, HLA-C, GTF2F2, RPS25, TSG101, WDCP, FAS, CBY2, GEM, NUP37, SP100, VAMP2, CLPTM1, LGALS14, RPA2, MDFI, HSP90AA1, GTPBP10, CD58, FLI1, PSMB10, NUDT4, MKRN3, CBLB, CHCHD7, BRAF, LNX2, STX5, HSD17B14, PNMA1, PTK2, RBM4, ABCF3, SCARB1, BRD4, MLF1, CREB3L1, CCDC6, FAAP24, FABP4, CD34, SKP2, UGGT2, CDC20, GINS3, TCF7L2, MAGEA1, SERPINB3, SFPQ, MYB, PIAS1, C3orf38, IFIT1, PRRC2B, RBBP4, ATIC, MAD2L1, CKB, WDR62, FGF1, SGTA, SLC35G2, DNAJA3, NUP62CL, GADD45A, SDC4, DENND6B, LNX1, BEST1, SOX2, CD81, DDX55, RACGAP1, CENPA, DNMT3A, GRB2, NR3C1, IL2, CIRSR, PSME3, RFX3, ITPA, CARS1, PEX14, MED4, CGA, WT1, FAM216A, SUPT4H1, SNX21, ORC4, AKT2, NFKBID, ARFIP2, MSH2, HMGB1, BATF, TTC12, GLYR1, NCBP1, CTBP1, MFAP1, UBLCP1, SDCBP2, SCNM1, TNFRSF10B, EAF1, MSI2, TRIP11, ZBED8L, TRIM27, ARF1, ELL, CASP9, SRSF2, S100A1, CDKN2D, HLA-DMB, ERLIN1, NOD1, SLC25A6, RMI2, ZC2HC1C, SLC39A6, BAP1, CRADD, DRAP1, CAPN3, PTPN11, HDAC7, TRAF6, EXT2, TRIM26, NOXA1, CLK2, HSFY1, TFAP4, TAB3
Column: MSB-12-863-s003.xlsx-Table_EV1_CV_baits-Unnamed_2; MSB-12-863-s003.xlsx-Table_EV1_CV_preys-Unnamed_2
Caption: et al, 2007; Temple et al, 2009, encompassing 143 bait and 162 prey ORFs (**Table EV1**)  Table EV1  Click here for additional data file

Paper: PMC4848762 (part 2 of 4)
